Paper: PMC5822839
Gene lists read by software from the paper's tables and supplementary files (Rummagene). Names were converted to human gene symbols, whatever the organism studied; row order is not kept.

Column: peerj-06-4391-s001.docx-0-Gene_name
Caption: syntenic region, the software detected an orthologous pairwise cluster comprising of 39 gene pairs (**Table S1**)  Genes located in the region of conserved synteny between human and mouse (Catchen, Conery & Postlethwait, 2009)  Click here for additional data file
Genes (39): SPINK4, LINGO2, ACO1, ARID3C, FAM219A, CHMP5, NFX1, NUDT2, ENHO, SMU1, B4GALT1, KIF24, DCTN3, SIGMAR1, MOB3B, C9orf72, IL11RA, DCAF12, UBAP2, GALT, DNAI1, BAG1, NOL6, SPMIP6, AQP7, RIGI, APTX, DNAJA1, NDUFB6, RPP25L, TMEM215, TOPORS, CNTFR, UBE2R2, UBAP1, CCL27, MYORG, AQP3, IFNK
